Source: Rummagene, which extracts columns of genes from supplementary tables. Genes are given as human symbols even where the study used another organism, and not in the table's order.

Genes (2100): A4GALT, A4GNT, AAK1, ABCA12, ABCA3, ABCA7, ABCC1, ABCC4, ABCG1, ABHD17C, ABI2, ABLIM2, ABO, ABR, ACAN, ACE, ACER3, ACHE, ACKR1, ACKR3, ACOT11, ACP3, ACSBG1, ACTA2, ACTC1, ACTN1, ACTR3, ADAM12, ADAM22, ADAM23, ADAM32, ADAM33, ADAM9, ADAMTS10, ADAMTS12, ADAMTS14, ADAMTS15, ADAMTS18, ADAMTS3, ADAMTS4, ADAMTS5, ADAMTS9, ADAMTSL1, ADAP1, ADARB1, ADCY3, ADCYAP1R1, ADD1, ADGRA2, ADGRB1, ADGRB2, ADGRF4, ADGRG1, ADGRG2, ADGRG3, ADGRG5, ADGRL1, ADGRL3, ADORA1, ADORA2B, ADRA2A, AFAP1, AFAP1L1, AFAP1L2, AFF3, AFTPH, AGR2, AGRN, AGTPBP1, AHDC1, AHNAK2, AHRR, AIF1L, AK5, AK8, AKAP10, AKR1E2, AKT3, ALDH3B1, ALDH3B2, ALOX15, ALOX15B, ALPK3, AMD1, AMPH, AMZ1, ANGPT1, ANGPT4, ANKDD1A, ANKDD1B, ANKRD1, ANKRD13A, ANKRD13D, ANKRD18A, ANKRD18B, ANKRD33B, ANKRD6, ANO2, ANO4, ANO9, ANOS1, ANTXR1, ANXA13, ANXA3, ANXA4, ANXA8, ANXA8L1, AP1G2, AP3B2, AP3M2, AP5B1, APBA2, APCDD1, APCDD1L, APH1B, APLP1, APOD, AQP1, ARAP3, ARC, ARF3, ARF4, ARHGAP1, ARHGAP22, ARHGAP23, ARHGAP28, ARHGAP31, ARHGAP40, ARHGAP44, ARHGAP6, ARHGAP8, ARHGEF10, ARHGEF16, ARHGEF17, ARHGEF25, ARHGEF35, ARHGEF38, ARHGEF4, ARHGEF5, ARL10, ARL14, ARMC9, ARMCX2, ARMCX3, ARMCX4, ARMCX6, ARNT2, ARRDC2, ARSI, ARSJ, ASAP1, ASNS, ASPNAT, ATG9B, ATL1, ATN1, ATP10A, ATP10B, ATP10D, ATP13A2, ATP1B3, ATP2B4, ATP2C2, ATP6AP2, ATP6V1B1, ATP6V1G2, ATP8A2, ATP8B2, ATP8B3, AZIN2, B3GALNT1, B3GALT5, B3GNT3, B3GNT5, B3GNT8, B3GNT9, B4GALNT3, B4GALNT4, B4GALT5, BACE2, BAG3, BAHCC1, BARX2, BAZ1A, BBS12, BBS7, BCAR1, BCAR3, BCL11A, BCL2L15, BDKRB1, BDKRB2, BDNF, BEAN1, BEGAIN, BEND5, BEND6, BEST1, BEX4, BHLHE41, BICC1, BICD1, BICD2, BICDL2, BMAL2, BMP2, BMP7, BMP8B, BNC1, BNC2, BNIP5, BOC, BPIFB1, BRD3OS, BRSK2, BSPRY, BTC, C10orf90, C14orf132, C16orf89, C1GALT1C1L, C1QTNF2, C1orf116, C1orf198, C1orf210, C2CD2, C2CD4A, C2CD4C, C2orf15, C3orf52, C3orf80, C5AR2, C6orf132, C6orf141, C8orf88, C9orf57, CA12, CA8, CA9, CABP1, CACHD1, CACNA1A, CACNA1C, CACNA1D, CACNA1F, CACNA1G, CACNA1H, CACNA1S, CACNA2D1, CACNA2D2, CACNB1, CACNB3, CACUL1, CADM4, CADPS, CALB1, CALB2, CALHM2, CALHM5, CALU, CAMK1G, CAMKK1, CAPN1, CAPN13, CAPN2, CAPN6, CAPZA2, CARD14, CARD8, CARMIL1, CARNS1, CASQ1, CATSPERB, CATSPERT, CAV1, CAV2, CAVIN1, CAVIN3, CBARP, CBFB, CBLB, CBX6, CC2D2A, CCDC102A, CCDC148, CCDC149, CCDC30, CCDC32, CCDC6, CCDC74A, CCDC74B, CCDC78, CCDC80, CCDC9B, CCL11, CCL26, CCL28, CCN3, CCN4, CCNG2, CCNJ, CCNJL, CCSER1, CCZ1, CCZ1B, CD177, CD24, CD276, CD47, CD58, CD59, CDC20B, CDC42BPG, CDC42EP3, CDC42EP5, CDCP1, CDH17, CDH26, CDH3, CDH6, CDK20, CDK2AP1, CDKL1, CDKN1C, CDR2, CDR2L, CDS1, CDX1, CDYL2, CEACAM5, CEACAM7, CELSR1, CEMIP, CEND1, CEP112, CEP126, CEP15, CEP170B, CERCAM, CERS6, CFAP221, CFAP90, CHD3, CHMP3, CHRNA1, CHRNA3, CHST1, CHST10, CHST14, CHST3, CHST6, CHST8, CHSY1, CILP2, CIMAP3, CKMT2, CLCF1, CLDN4, CLDN7, CLEC11A, CLIC5, CLIP2, CLIP3, CLMB, CLSTN1, CMIP, CMKLR2, CMTM4, CNGB1, CNKSR1, CNN1, CNRIP1, CNTN1, CNTN2, COL10A1, COL11A1, COL11A2, COL12A1, COL13A1, COL16A1, COL17A1, COL1A1, COL1A2, COL21A1, COL22A1, COL23A1, COL28A1, COL3A1, COL4A3, COL4A5, COL4A6, COL5A1, COL5A2, COL6A1, COL6A2, COL6A3, COL8A1, COL8A2, COL9A1, COL9A2, COLGALT2, COLQ, COMP, CORO1C, CORO2B, CORO6, CPA4, CPE, CPEB1, CPNE2, CPNE7, CPT1C, CPZ, CRABP2, CRACD, CRACDL, CRACR2A, CRACR2B, CRB2, CREB3L1, CREB5, CRIM1, CRIP2, CRISP3, CRISPLD1, CRLF1, CRLF2, CRMP1, CRTC3, CRYAB, CSGALNACT1, CSMD2, CSRNP2, CST2, CST5, CTBP2, CTHRC1, CTNND2, CTSE, CTSK, CTTNBP2NL, CTXN1, CUBN, CXCL1, CXCL3, CXCL5, CXCL8, CXorf38, CYB561, CYFIP1, CYP1B1, CYP26B1, CYP4B1, CYSLTR2, CYTH3, CYTL1, DAB2IP, DAGLA, DBN1, DBNDD2, DCDC2, DCHS1, DCHS2, DCLK2, DCX, DDIT4, DDIT4L, DDR1, DDR2, DDX43, DEGS2, DGKB, DGKH, DGKI, DGKZ, DIO2, DIPK1C, DIRAS1, DIRAS2, DISP3, DKK2, DKK3, DLG3, DLG4, DLGAP1, DLL1, DLX3, DLX4, DMBX1, DMKN, DMPK, DMTN, DNAAF11, DNAAF3, DNAAF9, DNAH10, DNAH7, DNAJA4, DNAJB5, DNAJC18, DNAL1, DNER, DNM1, DNM3, DOC2A, DOC2B, DOCK6, DOK5, DOK7, DPP10, DPY19L2, DPY19L3, DPYSL2, DPYSL3, DPYSL4, DRC11, DRC2, DRC9, DSC3, DSCAML1, DSG2, DSG3, DSTN, DTX3, DUOX2, DUOXA1, DUOXA2, DUSP18, DUSP26, DUSP7, DUSP8, DYNC2H1, DYRK3, DZIP1, DZIP1L, EBF3, ECEL1, EDA, EDA2R, EDIL3, EDNRA, EEF1A2, EEIG2, EFEMP1, EFHB, EFNA5, EFNB1, EFR3B, EFS, EGFL6, EGFLAM, EGLN3, EHD2, EHD4, EHF, EIF5A2, ELAPOR1, ELAPOR2, ELF4, ELK3, ELMO3, ELOVL4, ELOVL7, EMID1, EMILIN3, EN2, ENO2, ENPP2, ENPP5, ENTPD3, ENTREP1, ENTREP2, EOGT, EPB41L1, EPCAM, EPHA10, EPHA6, EPHB3, EPHB6, EPHX3, EPN3, EPS8L1, EREG, ERFL, ERI1, ERICH5, ERO1A, ERP27, ESRP1, ESYT3, EVC, EVC2, EXOC1, EXOC6B, EXTL1, EYS, F2R, F2RL1, F2RL3, FA2H, FAIM, FAM117B, FAM124B, FAM131C, FAM135B, FAM153A, FAM162B, FAM163A, FAM167A, FAM171A1, FAM171A2, FAM171B, FAM174B, FAM227A, FAM43B, FAM89A, FAM90A1, FANK1, FAR1, FAR2, FAT2, FAT3, FAXC, FBLIM1, FBLN1, FBN1, FBXL16, FBXL2, FBXL7, FBXO39, FBXO41, FDCSP, FEZ2, FFAR4, FGD6, FGF1, FGF12, FGF13, FGF18, FGF19, FGF7, FGF9, FGFR1, FHDC1, FHIP2B, FHL5, FHOD1, FHOD3, FIBCD1, FIBIN, FJX1, FKBP10, FKBP9, FLII, FLNA, FLNC, FMNL2, FNDC1, FNDC10, FOLR1, FOSL2, FOXC1, FOXC2, FOXF2, FOXL1, FOXO6, FOXS1, FRAS1, FRMD4A, FRMD8, FRMPD1, FRZB, FSCN1, FSIP1, FSTL1, FSTL3, FUT1, FUT3, FUT4, FXYD2, FZD1, FZD10, FZD2, FZD3, FZD6, FZD7, GAB2, GABBR1, GABRG3, GALNT10, GALNT12, GALNT13, GALNT18, GALNT3, GALNT5, GALNT7, GALNT9, GAP43, GATA2, GATAD2A, GCNT3, GDF10, GDF11, GDPD5, GFPT2, GFRA3, GGT6, GHRHR, GIPR, GJA1, GJA3, GJB3, GJB5, GJC2, GLB1L2, GLG1, GLI1, GLI2, GLI3, GLIS2, GLIS3, GLRB, GLS, GLT8D2, GNA12, GNPDA2, GNPTAB, GNS, GOLGA7B, GOLM1, GP2, GPAT2, GPC4, GPD1L, GPM6B, GPR137B, GPR143, GPR153, GPR160, GPR161, GPR173, GPR176, GPR20, GPR27, GPR3, GPRC5B, GPRIN2, GPSM1, GPX7, GPX8, GRAMD1B, GRAMD2A, GRB10, GREM1, GRHL2, GRID1, GRID2IP, GRIK1, GRIN1, GRIN2A, GRIN2D, GRIN3B, GRIP1, GRIP2, GRM2, GRM6, GSDME, GSKIP, GSR, GSTM2, GTF2H2, GTF3C1, GUCY1A1, GUCY1B1, GUCY2C, GULP1, GXYLT2, H2AC25, H2BC26, HACD1, HAGHL, HAP1, HAS1, HCAR1, HCN4, HDAC7, HDGFL3, HECW1, HEG1, HES2, HES4, HEY1, HEYL, HHATL, HHIPL1, HHLA2, HID1, HIF1A, HIP1R, HK2, HKDC1, HNF1B, HNRNPA1L2, HOMER1, HOMER3, HOOK2, HOOK3, HOXA5, HOXB2, HOXB3, HOXB4, HOXB5, HOXB6, HOXB7, HOXB9, HOXC4, HOXC6, HOXC8, HOXD1, HR, HRH2, HS3ST1, HS6ST2, HSPA12A, HSPA2, HSPA8, HSPB2, HSPB7, HSPB8, HSPG2, HTR3A, HTRA3, HUNK, HYAL2, ICA1L, ICAM5, ICMT, IER3, IER5, IFFO2, IFNGR2, IFT140, IFT57, IGDCC4, IGF1R, IGFBP5, IGFBPL1, IGFN1, IGSF11, IHO1, IKBKB, IKBKE, IL11, IL17RA, IL17RD, IL20RA, IL23A, IL31RA, IL34, IL3RA, ILDR1, IMPDH1, INPP4A, INPP5F, INPP5J, INSYN1, INTS9, IQANK1, IQCK, IQGAP1, IQSEC2, IRAG1, ISLR, ISLR2, ISYNA1, ITGA10, ITGA11, ITGA2B, ITGA3, ITGA5, ITGA8, ITGAV, ITGB4, ITGB5, ITGB6, ITGB8, ITGBL1, ITIH5, ITM2C, ITPR1, ITPR3, IVNS1ABP, JAG2, JAKMIP3, JAM3, JCAD, JHY, JOSD1, JPH1, JPH2, JPH3, KANK2, KCNA5, KCNC4, KCND1, KCND2, KCNE4, KCNF1, KCNG1, KCNH2, KCNH3, KCNIP3, KCNJ12, KCNJ2, KCNJ6, KCNK13, KCNK15, KCNK2, KCNQ1, KCNQ3, KCNQ4, KCNS1, KCNS3, KCTD1, KCTD10, KCTD15, KCTD17, KCTD5, KDELR3, KDF1, KIAA0319L, KIAA0513, KIAA0753, KIAA1549L, KIAA1755, KIF12, KIF1A, KIF21B, KIF26B, KIF3C, KIF5C, KIFC3, KIRREL1, KIT, KITLG, KLC3, KLF5, KLF7, KLHDC8A, KLHL29, KLHL30, KLHL35, KLHL36, KLHL38, KLHL4, KLHL5, KLK11, KNDC1, KRT13, KRT14, KRT15, KRT16, KRT17, KRT19, KRT23, KRT39, KRT4, KRT5, KRT6A, KRT6B, KRT6C, KRT80, KRT81, KRT86, KSR1, KSR2, LAD1, LAMA1, LAMA5, LAMB1, LAMB3, LAMB4, LAMC2, LAMP5, LARP6, LAYN, LBH, LCA5, LCNL1, LDAF1, LDB3, LDLRAD2, LDLRAD3, LDOC1, LEFTY1, LEPROTL1, LETM2, LGALS12, LGALS3, LGALS9B, LGALS9C, LGI2, LHFPL6, LHX6, LIF, LIMA1, LIMCH1, LIMK1, LIMK2, LINGO1, LIPE, LIPH, LMCD1, LMTK1, LMTK3, LMX1B, LONRF2, LOX, LOXL1, LOXL4, LPAR2, LPAR3, LPCAT4, LPL, LRATD1, LRFN4, LRP10, LRP12, LRP8, LRRC10B, LRRC15, LRRC17, LRRC39, LRRC49, LRRC4B, LRRC56, LRRC66, LRRC75A, LRRC8B, LRRN2, LRRN4, LRRN4CL, LSAMP, LTBP2, LTF, LURAP1, LUZP1, LXN, LYPD6B, MACC1, MADD, MAEA, MAGEE1, MAL2, MALL, MALRD1, MAML2, MAMLD1, MAN2B1, MANBA, MANSC1, MAP3K12, MAP3K6, MAP3K7CL, MAP6, MAP7D1, MAP9, MAPK10, MAPK11, MAPK13, MAPK15, MAPK7, MAPRE1, MARCHF3, MARCKSL1, MARK1, MARK2, MARVELD1, MATCAP1, MB, MB21D2, MBOAT2, MBOAT4, MC1R, MCF2L, MCF2L2, MCTP1, MCTP2, MCU, MDFI, MDGA1, ME2, ME3, MEAK7, MECOM, MECP2, MEDAG, MEGF6, MEIS1, MEIS2, MEIS3, MELTF, MEOX1, METTL24, METTL8, METTL9, MEX3B, MFAP2, MFAP5, MFGE8, MFSD6, MFSD6L, MGAM, MGAM2, MGAT3, MGAT4A, MGAT5, MGAT5B, MGP, MICAL2, MICALL2, MINAR1, MINK1, MISP, MITF, MLANA, MLF1, MLXIP, MMEL1, MMGT1, MMP10, MMP11, MMP14, MMP16, MMP17, MMP2, MMP24, MMP28, MMP7, MN1, MNT, MNX1, MOB3B, MOXD1, MPPED2, MPRIP, MPZL1, MPZL3, MRAS, MRC2, MRTFA, MS4A10, MS4A8, MSANTD4, MSLN, MSRB3, MST1R, MSX2, MTCL1, MTMR2, MUC1, MUC12, MUC13, MUC20, MUC3A, MUC4, MUC5AC, MUC5B, MXRA7, MXRA8, MYBPC2, MYH1, MYH11, MYH13, MYH4, MYH9, MYL9, MYLIP, MYLK3, MYO1C, MYO1D, MYO3A, MYO6, MYO7B, MYOCD, MYOM3, MYOZ1, MYRFL, N4BP3, NACAD, NALF1, NALF2, NAPG, NAV3, NBEA, NBEAL2, NBL1, NBPF14, NBPF19, NBPF20, NCCRP1, NCDN, NCEH1, NCK2, NCKAP5L, NCR3LG1, NCS1, NDN, NDRG4, NEBL, NECTIN4, NEDD9, NEFL, NEK11, NEO1, NES, NETO2, NEURL1B, NEXMIF, NEXN, NFATC4, NFE2L3, NHERF4, NHS, NHSL2, NIBAN1, NIBAN2, NID2, NIN, NIPAL3, NIPSNAP2, NKAIN1, NKD2, NKX2-3, NLGN1, NLGN2, NMNAT2, NOD1, NOL4L, NOS2, NOTCH1, NOVA1, NOX4, NPHP1, NPHP4, NPNT, NPTX1, NPTX2, NPTXR, NR2F2, NRARP, NRG3, NRGN, NRP1, NRP2, NRXN3, NSMAF, NSUN7, NTM, NTS, NTSR1, NUAK2, NUDT11, NUMBL, NUP50, NWD1, NXN, OBSCN, OCA2, ODAD4, OLFM4, OLR1, OOEP, OPHN1, OR51E2, ORAI2, OSBPL10, OSBPL5, OSBPL7, OSTM1, OTUD7A, OVOL1, OVOL2, OXCT1, OXTR, P3H3, PABPC4L, PABPC5, PACS1, PADI3, PAEP, PAK3, PALLD, PALM, PAM, PAPLN, PAPPA, PAQR5, PAQR8, PARM1, PAX2, PCBP3, PCDH18, PCDHA10, PCDHA11, PCDHA12, PCDHA3, PCDHA4, PCDHA6, PCDHA7, PCDHB10, PCDHB11, PCDHB12, PCDHB13, PCDHB14, PCDHB15, PCDHB16, PCDHB2, PCDHB3, PCDHB4, PCDHB5, PCDHB6, PCDHB7, PCDHB8, PCDHB9, PCDHGA11, PCDHGA12, PCDHGA4, PCDHGA5, PCDHGA6, PCDHGA7, PCDHGA8, PCDHGB1, PCLO, PCNX2, PCSK1, PCSK5, PCYOX1L, PCYT1B, PDCD4, PDE10A, PDE1C, PDE3A, PDE5A, PDGFA, PDGFB, PDGFD, PDLIM3, PDLIM4, PDLIM7, PDP1, PDPN, PDPR, PDX1, PDZD2, PDZK1IP1, PEAK1, PELI1, PF4V1, PFKFB3, PFKM, PFKP, PGAP4, PGBD5, PGF, PGGHG, PGK1, PGM2L1, PHC1, PHETA2, PHF21A, PHLDA3, PHLDB1, PI3, PIEZO1, PIK3C2B, PIK3R3, PIP4P2, PIP5K1C, PISD, PITPNM1, PIWIL4, PJA1, PKD1L1, PKDCC, PKIA, PKM, PKNOX2, PKP1, PKP3, PLA2G4F, PLAAT5, PLAC9, PLAGL1, PLAT, PLBD2, PLCB4, PLCD3, PLCE1, PLCH2, PLD2, PLD5, PLEKHB1, PLEKHB2, PLEKHD1, PLEKHG2, PLEKHG4, PLEKHG4B, PLEKHH2, PLEKHM1, PLEKHN1, PLIN3, PLN, PLPP2, PLPP5, PLPP7, PLPPR3, PLPPR4, PLXDC1, PLXDC2, PLXNA1, PLXNA3, PLXNB3, PLXND1, PMEPA1, PMP22, PNLDC1, PNMA1, PNMA8A, PODNL1, PODXL2, POF1B, POFUT4, POGLUT3, POLR3D, POPDC1, POPDC2, PORCN, POU2AF2, POU3F1, POU6F1, PPARD, PPFIA2, PPM1H, PPM1J, PPP1R13B, PPP1R14C, PPP1R36, PPP1R3D, PPP1R9A, PPP2R2C, PPP2R3A, PRAMEF8, PRDM11, PRDM16, PRDM5, PRDM6, PRELID3A, PREX2, PRKD1, PRKG1, PRKG2, PRKX, PRMT2, PRMT2IP, PRND, PROB1, PROCR, PROM1, PROM2, PRPH2, PRR15L, PRR29, PRRX1, PRRX2, PRSS12, PRSS16, PRSS21, PRSS22, PRSS23, PRSS27, PRSS35, PRTG, PSAPL1, PSCA, PSD2, PSORS1C1, PTGER3, PTGES, PTGFR, PTGFRN, PTHLH, PTK7, PTP4A3, PTPN12, PTPN14, PTPN2, PTPRE, PTPRM, PTPRQ, PTPRR, PTPRU, PTPRZ1, PTX3, PXDN, PYGM, PYGO1, QPCT, QRFPR, QSOX1, QTMAN, RAB11FIP5, RAB25, RAB27B, RAB34, RAB36, RAB3D, RAB3IP, RAB6B, RAB9A, RAB9B, RADIL, RALB, RALGPS1, RANBP17, RAP1GAP, RAP1GAP2, RAPGEF5, RARG, RASAL1, RASEF, RASGEF1A, RASGRP3, RASL12, RASSF6, RASSF8, RASSF9, RBM20, RBMS2, RCAN2, RCN3, RCOR2, REEP1, REM1, RERG, RFLNA, RFLNB, RFTN2, RFX2, RGS6, RHBDF1, RHBDF2, RHBDL2, RHOBTB2, RHOQ, RHOV, RIC8B, RILPL1, RIMKLA, RIMKLB, RIN1, RIN2, RIPOR1, RNASE7, RNF145, RNF227, RNF24, RNF39, ROBO2, ROR2, RPGRIP1L, RPP25, RRAD, RSPH1, RSU1, RTL6, RTL8B, RTN4RL1, RUNDC3A, RUSC2, RYR2, S100A11, S100A14, S100A2, S100A3, S100A6, S100A7, S1PR2, S1PR3, SACK1B, SACS, SAMD14, SBK3, SBNO2, SCAND3, SCARF2, SCD5, SCFD2, SCG2, SCGB2A1, SCIN, SCN3A, SCN3B, SCN5A, SCNN1B, SCRN1, SCTR, SCUBE2, SCUBE3, SDCBP2, SDK1, SDK2, SEC14L6, SEL1L3, SELENON, SEMA3A, SEMA3C, SEMA3E, SEMA3G, SEMA4C, SEMA6A, SEMA6B, SEPTIN11, SEPTIN2, SEPTIN5, SEPTIN6, SERHL2, SERPINB5, SERPINE2, SERPINH1, SEZ6L2, SFRP2, SFRP4, SFXN3, SGIP1, SGPP2, SGSM1, SH2D3A, SH2D5, SH3PXD2A, SH3PXD2B, SH3RF3, SH3TC2, SH3YL1, SHANK1, SHC3, SHISA2, SHISA9, SHISAL1, SIM1, SIM2, SIPA1L2, SKAP2, SKIL, SLC10A3, SLC12A2, SLC12A8, SLC13A2, SLC16A14, SLC16A3, SLC16A8, SLC16A9, SLC17A7, SLC18B1, SLC1A5, SLC1A7, SLC22A17, SLC24A3, SLC25A12, SLC25A24, SLC25A36, SLC25A51, SLC26A3, SLC26A9, SLC28A3, SLC2A1, SLC2A6, SLC34A2, SLC35E4, SLC35F1, SLC35F2, SLC35F3, SLC35G2, SLC36A4, SLC37A1, SLC37A3, SLC38A1, SLC39A10, SLC39A6, SLC41A1, SLC44A2, SLC45A1, SLC45A4, SLC46A2, SLC49A3, SLC49A4, SLC4A11, SLC4A3, SLC4A7, SLC52A3, SLC5A10, SLC5A4, SLC60A1, SLC66A3, SLC6A17, SLC6A3, SLC6A6, SLC6A8, SLC75A1, SLC7A1, SLC7A5, SLC8A2, SLC9A1, SLC9A2, SLC9A3, SLC9A7, SLCO1C1, SLCO3A1, SLCO4A1, SLCO5A1, SLFN13, SLIT1, SLIT2, SLIT3, SLITRK4, SLITRK5, SMARCA5, SMARCD3, SMCO2, SMIM10, SMIM10L2A, SMIM22, SMIM3, SMIM31, SMIM5, SMKR1, SMOC2, SMOX, SMTN, SNAP25, SNCAIP, SNN, SNPH, SNTB2, SNX12, SNX29, SOAT1, SOBP, SOD3, SOX11, SOX4, SOX8, SOX9, SPACA6, SPAG1, SPAG17, SPATA17, SPATA20, SPDEF, SPECC1, SPEG, SPHK1, SPINT1, SPINT2, SPIRE1, SPMIP4, SPOCD1, SPOCK1, SPP1, SPRED1, SPRED3, SPRING1, SPRY1, SPRY3, SPRY4, SPTA1, SPTB, SPTLC2, SPTSSA, SRC, SRGAP1, SRMS, SRPK3, SRPX2, SRRM3, SSBP2, SSH3, SSPN, SSTR5, ST14, ST18, STARD3NL, STARD8, STC1, STC2, STIM2, STK32A, STK32B, STK33, STK38L, STK39, STMN2, STMN3, STON1, STRA6, STUM, STX2, STX3, STX7, STXBP1, STXBP5, SUFU, SULF1, SULF2, SULT1C4, SUSD1, SUSD2, SUSD4, SUSD5, SV2A, SV2B, SVIL, SWAP70, SYCP2, SYDE1, SYNC, SYNDIG1, SYNE3, SYNGAP1, SYNGR3, SYNJ2, SYNM, SYT11, SYT13, SYT2, SYT3, SYT8, TACC1, TACR1, TACR2, TAF1C, TAFA5, TANC1, TANC2, TAX1BP3, TBC1D19, TBC1D30, TBC1D32, TBX1, TBX18, TBX2, TC2N, TCEAL3, TCEAL8, TCEAL9, TCF23, TCN1, TCP11L1, TDRD9, TEAD2, TEAD4, TEKT2, TENM4, TENT5B, TEP1, TES, TESC, TEX15, TFAP2A, TFAP2C, TFCP2L1, TFE3, TFF1, TGFA, TGFB1, TGFB1I1, TGFB2, TGFB3, TGFBR1, TGM1, THBS2, THRA, THSD7A, THSD7B, TIAM2, TIMP1, TIMP2, TIMP4, TIPE3, TLCD2, TLCD3A, TLCD5, TLE3, TLL1, TLN1, TLNRD1, TLR5, TM4SF1, TMC4, TMC5, TMC6, TMCC2, TMCC3, TMED3, TMEM102, TMEM108, TMEM119, TMEM125, TMEM128, TMEM130, TMEM132A, TMEM132B, TMEM144, TMEM156, TMEM158, TMEM163, TMEM165, TMEM171, TMEM178A, TMEM178B, TMEM184A, TMEM184B, TMEM185A, TMEM185B, TMEM200A, TMEM200B, TMEM200C, TMEM233, TMEM43, TMEM44, TMEM51, TMEM52B, TMEM59L, TMEM61, TMEM65, TMEM72, TMEM87A, TMEM87B, TMOD2, TMPRSS13, TMPRSS3, TMPRSS4, TMSB15A, TMTC1, TMTC2, TMX3, TNC, TNFAIP2, TNFAIP6, TNFRSF10C, TNFRSF21, TNFRSF25, TNFSF15, TNIK, TNNT3, TOM1L2, TOX2, TP53, TP53I11, TPBG, TPM1, TPM4, TPPP3, TPSG1, TRA2A, TRAK2, TRDMT1, TRIM36, TRIM46, TRIM47, TRIM50, TRIM6, TRIM62, TRIM63, TRIM72, TRIM73, TRIM9, TRIP10, TRPC3, TRPC4, TSHZ3, TSLIG3B, TSPAN13, TSPAN14, TSPAN15, TSPAN2, TSPAN3, TTC21A, TTC34, TTC39A, TTYH1, TTYH2, TTYH3, TUB, TUBA1A, TUBB3, TUBB6, TUSC3, TWIST1, TWIST2, TWSG1, TYRO3, TYRP1, UACA, UAP1L1, UBE2Q2, UBE2U, UCHL1, ULBP1, ULBP2, UMODL1, UNC13A, UNC5A, UNC5B, UNC5CL, UNC5D, USP35, USP44, UTRN, VANGL1, VANGL2, VASH1, VAT1L, VAV3, VAX2, VCL, VDR, VEPH1, VEZT, VGLL3, VIM, VPS37B, VSIG1, VTCN1, VWDE, WDR1, WDR86, WDR91, WFDC2, WIPF3, WNK2, WNT2B, WNT4, WNT7B, WNT9A, WSCD1, WT1, WTIP, WWC1, WWC3, WWTR1, XKR6, XXYLT1, XYLT1, YWHAH, ZBTB4, ZBTB47, ZBTB8A, ZC2HC1A, ZC3H12B, ZC3HAV1L, ZDHHC1, ZDHHC13, ZDHHC7, ZFHX2, ZFP57, ZFP90, ZFP92, ZG16B, ZKSCAN7, ZNF117, ZNF154, ZNF25, ZNF276, ZNF280B, ZNF287, ZNF365, ZNF436, ZNF438, ZNF439, ZNF454, ZNF467, ZNF469, ZNF518B, ZNF532, ZNF608, ZNF630, ZNF660, ZNF671, ZNF677, ZNF70, ZNF704, ZNF804A, ZNF827, ZNF835, ZNF853, ZNF860, ZPLD1, ZSWIM4, ZZEF1
Column: Table2.xlsx-Table_S2-1-Unnamed_15

Paper: PMC11649653 (part 7 of 19)
